Paper: PMC12125945
Source: Rummagene, which extracts columns of genes from supplementary tables. Genes are given as human symbols even where the study used another organism, and not in the table's order.

Column: 12964_2025_Article_2243.nxml-Table_4-Gene; 12964_2025_2243_MOESM1_ESM.docx-3-Gene
Genes (71): UQCRHL, PFN1, EXOSC4, MRPS24, COX4I1, CEBPB, CIAO2B, ZNHIT1, RRP1, RPS19BP1, UBE2S, LIN37, CAMTA1, CCDC102A, CMC2, NDUFS5, NUDT1, ATP5MF, GADD45GIP1, CTU2, RPL35, CYBA, TRIR, PAM16, PSMG3, TUBB6, MUTYH, NDUFA11, GUK1, ATP6V1F, RPP21, ATAD3B, PAXX, SH3BGRL3, PSMG4, CCDC107, CCDC124, MIIP, MTLN, POLR2F, SRM, DGUOK, TMUB1, PUS1, RPS7, BAX, UBALD2, BCL7C, MPST, MFSD2B, RPLP2, AURKAIP1, DNPH1, BBLN, YDJC, RPL13, ATAD3A, UQCRH, CCNQ, SNRPA, EIF5A, AURKB, BRI3, SLX9, SURF2, RPS19, PFDN2, PLEKHO1, LSM7, TSPO, ZNF593
